Paper: PMC11087971
Gene lists read by software from the paper's tables and supplementary files (Rummagene). Names were converted to human gene symbols, whatever the organism studied; row order is not kept.

Column: main.nxml-Table_3-Up-regulated_genes_in_RCT_patients_with_AC_compared_to_RCT_patients_without_AC
Genes (30): C1QL2 CDH22 CEACAM16 CFAP107 COL2A1 CTAGE15 FOSB GABRG1 GRP HOXD12 IGSF9 IL27 KCNK10 KLK4 LGALS7B LHX2 LKAAEAR1 MAEL MYL10 NKAIN4 OCSTAMP OLFM3 PRTN3 RDH8 RFPL1 SAA2 SLITRK3 SPINK13 SPINK2 TMEM114

Column: main.nxml-Table_4-Gene
Genes (11): COL1A1 GAPDH IL6 MMP1 MMP2 MMP3 MMP9 POSTN PTGS2 RUNX2 TWIST1

Column: mmc1.docx-0-gene_id
Genes (322): ACKR4 ACTN3 ADAM12 ADAMTS14 ADAMTS19 ADCYAP1 ADGRG3 AEBP1 AJAP1 AKR1B15 ALK ALOX15B ALX4 AMN AMPD3 ARHGAP36 ARL4C ARSL ATF3 ATOH7 ATP2A1 ATP2B2 BAMBI BASP1 BCHE BEGAIN C13orf42 C1QL2 C1QTNF6 C1orf116 C2CD4A C6orf163 C9orf153 CALML6 CALN1 CAMK2N1 CAMK2N2 CAPN6 CCDC92B CCL16 CD38 CDH19 CDH22 CDKN2A CEACAM16 CEACAM21 CES4A CFAP107 CHD5 CHRNE CHST8 CITED1 CLDN19 CLMB CMKLR2 CMTM2 CNFN CNIH3 COL19A1 COL1A1 COL28A1 COL2A1 COL4A4 CPEB4 CPNE9 CPXM1 CPZ CREB3L1 CRYBA4 CRYGN CSMD2 CSN1S1 CTAGE15 CTHRC1 CYP2D6 DHCR24 DMC1 DNAH10 DNAJC5B DRAXIN ECEL1 EGFL6 EGR1 EIF3CL EPHA7 EPHB3 EPHX4 ERBB3 ESR2 EVA1A F2RL2 F7 FAM131C FAM156B FAM171A2 FAM86B2 FBLL1 FGF10 FGF17 FKBP5 FLRT3 FOLR3 FOSB FOXF2 FOXG1 FOXL2 FRMD1 FRMD7 GABRA3 GABRA4 GABRB1 GABRG1 GDF15 GDNF GFAP GHRL GIPR GJB6 GPA33 GREM1 GRIA2 GRIP1 GRP GXYLT2 HAPLN1 HBEGF HCN1 HHIPL2 HOXD12 HPCA HPCAL4 HRK HS3ST3A1 IBSP IGSF9 IL1RAPL1 IL27 IL31RA IL6 ILDR2 INHBE KCNA2 KCNB2 KCNH3 KCNJ16 KCNJ6 KCNK10 KCNK12 KCNQ5 KHDRBS2 KIAA1549L KIF1A KIF26B KLHDC7A KLHL32 KLK4 KRT12 KRT80 LAD1 LBP LGALS7B LHX2 LKAAEAR1 LMX1B LOC100653133 LOC102724594 LOC105378148 LOXL2 LRRC3C LRRC8E LRRTM2 LRRTM3 LRRTM4 MAEL MAL MAP1LC3C MAP3K20 MAST1 MCHR1 MDK MFAP2 MGAT4C MIA MMP1 MMP11 MMP13 MMP14 MMP2 MMP3 MMP9 MSS51 MT1A MTCL1 MTUS2 MYL10 MYL11 MYMK NANOS1 NAT2 NEFH NEFL NEU4 NEURL3 NKAIN4 NKX2-5 NKX6-1 NLRP6 NOTCH2NLC NPIPA8 NPTX1 NPTX2 NR0B2 NRG3 NT5DC2 OCA2 OCSTAMP OLFM3 OTOF PABPN1L PCDHB11 PCK1 PCSK1 PCSK1N PCSK6 PDE4B PENK PIANP PKP2 PLA2G1B PLPP4 PMP2 PNPLA3 POSTN POU3F3 PPP1R2B PRKG2 PROK1 PRR18 PRRT4 PRSS57 PRTN3 PTGDR2 PTGS2 RADX RARB RASEF RDH8 RELN REP15 RET RETN RFPL1 RHOXF1 RIMS2 ROR2 RPRML RPS10 RUNX2 SAA1 SAA2 SALL4 SCG3 SCN5A SCN7A SCUBE1 SEMA3A SEMA5A SH2D1B SHANK2 SHC3 SHISA8 SLC12A8 SLC1A7 SLC30A2 SLC35F4 SLC47A2 SLC6A13 SLITRK3 SLPI SP5 SPATS1 SPINK13 SPINK2 SPINK5 SPIRE2 SPON2 ST6GAL2 STBD1 SV2B SYCE1L SYNDIG1 TAF7L TJP3 TMC2 TMEM114 TMT1B TNFSF18 TNIP3 TNNC2 TNNT3 TPM1 TPSB2 TRIML2 TRPM8 TRPV3 TTYH1 TWIST1 UGT2B4 ULBP1 UNC5A USP13 UTS2B VSTM2L VWA3A VWC2L WFDC3 ZC2HC1B ZDBF2 ZFP36 ZNF385B ZNF536 ZNF774
